Gene lists read by software from the paper's tables and supplementary files (Rummagene). Names were converted to human gene symbols, whatever the organism studied; row order is not kept.

Genes (8): ACYP2, CTC1, NAF1, RTEL1, STN1, TERT, ZNF208, ZNF676
Column: jmedgenet-2017-104922supp001.docx-5-Gene

Paper: PMC5749304
